Gene lists read by software from the paper's tables and supplementary files (Rummagene). Names were converted to human gene symbols, whatever the organism studied; row order is not kept.

Genes (18): ALK APC ARID1A ATM CTNNB1 ERBB2 KEAP1 KMT2D KRAS NF1 PIK3CA RB1 RBM10 SETD2 SMAD4 SMARCA4 STK11 TP53
Column: 41422_2025_1200_MOESM11_ESM.pdf-0-EGFR; 41422_2025_1200_MOESM11_ESM.pdf-0-EGFR_1

Genes (11): APC ARID1A ATM KEAP1 KMT2D NF1 RB1 RBM10 SETD2 SMAD4 STK11
Column: 41422_2025_1200_MOESM11_ESM.pdf-0-Unnamed_4

Genes (40): ALK APC ARID1A ATM BRAF CCND1 CCNE1 CDKN2A CREBBP CTNNB1 ERBB2 ERG FGFR1 HMGB3 KEAP1 KRAS MAP2K1 MAP2K4 MCL1 MDM2 MET MYC NF1 NOL4L NRG1 NTRK1 OCM2 PAXIP1 PBRM1 PIK3CA PTEN RB1 RBM10 RET ROS1 SETD2 SMAD4 SMARCA4 TERT TP53
Column: 41422_2025_1200_MOESM13_ESM.pdf-1-EGFR

Genes (38): ALK APC ARID1A ATM BRAF CCND1 CCNE1 CDKN2A CREBBP CTNNB1 ERG FGFR1 HMGB3 KEAP1 KMT2D MAP2K1 MAP2K4 MCL1 MDM2 MET MYC NF1 NOL4L NRG1 NTRK1 OCM2 PBRM1 PIK3CA PTEN RB1 RBM10 RET ROS1 SETD2 SMARCA4 STK11 TERT TP53
Column: 41422_2025_1200_MOESM13_ESM.pdf-1-EGFR_1

Genes (7): CTNNB1 ITGBL1 KMT2C MAX NFE2L2 RBM10 TERT
Column: 41422_2025_1200_MOESM15_ESM.pdf-2-TP53; 41422_2025_1200_MOESM15_ESM.pdf-2-TP53_1

Paper: PMC12689645
